Paper: PMC8773395 (part 2 of 4)
Source: Rummagene, which extracts columns of genes from supplementary tables. Genes are given as human symbols even where the study used another organism, and not in the table's order.

Column: 13577_2022_672_MOESM4_ESM.xlsx-NONREDUNDANT_TARGETS-Differential_microRNAs_expression_profile_in_blood_of_children_with_Down_syndrome_suggests_a_role_in_immunological_dysfunction
Caption: Supplementary file4 (XLSX 143 KB)
Genes (2287): TMEM170B DUSP9 CCDC25 C11orf58 SLC4A5 ADGB MPHOSPH9 TAB3 SPAG16 KLHL2 EIF4A2 LCA5 BCL2L2 RBP7 ITPR2 MISO1 AFTPH SMAD4 CHD2 ITGA10 BTBD1 AICDA MON2 MCCC1 TTC39C UACA GNAQ DEPDC4 ARPC5L PHTF1 ZNF507 KIAA0513 RFK FSCN3 XPO1 ARFGEF3 CD48 REPS2 STOX2 AIFM1 THAP2 WDR26 GLCCI1 LRRCC1 PAK2 USP53 KIF3B MYO18A PPWD1 CSGALNACT2 TSPAN2 KDM5A AGL CHSY1 NOVA1 DNAJC7 CDK6 WDR31 AKAP8 ZEB2 ATP8B3 TMEM260 CFAP90 EMP1 RBM14-RBM4 WDR62 STIMATE GFPT1 PRR23C CPT1C PSMA3 MYO18B SELENOI PRMT9 MTFR1L PPP2R2A CACNA1E KLHL9 POU3F2 GABPB1 POU6F1 ZWILCH PRR20E DLC1 MTM1 ZKSCAN2 PRR20D TRMT1L NUTM2G ACTR6 FBXO3 DST SEC24B DSPP SLC6A11 FAXC MLLT3 GDNF VPS13B SIN3A CT47A7 MMP16 MORN5 PDIA4 PCDHB12 MTREX SPEM2 AP1G1 C3orf70 AXDND1 SF1 AZI2 PSMA5 GLIPR1 CENPT RBM39 PRKD3 SATL1 PREB NRG4 MYH9 IMMT SLC41A3 IGF2BP2 ASCL1 RAB10 PDZRN3 NDST4 COG4 CLASRP DNAJC30 TP53BP2 MMS19 SERTAD4 FAM135B ELP1 C2CD2 PDLIM2 TCF20 GEMIN4 GPATCH11 ITGB6 ZNF182 STK38L GSG1L GPAT4 CDK9 MAP3K4 DCLRE1B RNF14 GLS2 STOML3 RHOU PRKCB EEF1AKMT2 GOLT1A KCNV1 MYO5C AMER2 FAM135A DDX41 HOOK3 DCST1 CLEC12A WASHC2A ST6GAL1 CSNK1A1 BNIP1 CDH2 RAI1 MAP3K20 SCFD1 TEKT2 RAB3B SNCA HAND1 TDRD6 ZBTB7C HDGFL2 ULK3 IQGAP1 FOXK2 ANKRD36C PLPP3 ERG FHL2 TRPM3 AIPL1 SORCS1 FRK TNS3 SLC22A13 TMEM178B SMOC2 ZBTB37 DCAF4L2 E2F2 ARMC10 SORL1 ANOS1 FLNA NEDD4 SMC4 NTM MOSMO BTBD3 KMT5B TSHZ2 ZDHHC5 AFF1 DARS1 KCTD9 VMA22 UGGT1 SPTBN4 AQR ZNF317 TTC27 SRSF4 WWC2 PNISR COMMD3-BMI1 LCP2 RGS17 HHAT ATP2A2 OTC SAFB COL23A1 HNRNPA2B1 RPL7L1 NPNT PLPPR1 SYT11 NPAS4 SUPT16H ACSM2B SPTAN1 HOXA13 PIMREG RALGAPB YWHAH XRN1 ZNF277 NEDD9 BAZ1B PITPNA PLXDC2 GTPBP8 KCNC1 BRMS1L MORC3 RCC2 UBALD1 GLG1 NUTM2D DCAF4L1 CDK12 STRIP1 SF3B2 THSD7A ZBTB32 CFAP206 ATG12 JADE1 KANSL3 XKR4 STK25 IPO8 CD3G MNAT1 ADAT2 PRR14L GK5 AK3 DISP2 MSANTD4 STX7 PRKAR1A PDE11A CNNM2 WNK2 TYW3 TIGIT CT47A9 SETD7 TRABD2B NFASC LY6K TEX14 GPC6 RGSL1 FOS TSC22D2 NRXN3 ZFYVE26 CDK5RAP3 COL11A1 STPG2 CNTN3 VANGL1 MYO10 WDR88 SMOC1 NIPAL2 KIN RPS6KA5 KIAA1958 FSD1L TNFRSF19 BMPR1A EIF4G1 PI4K2B MSH3 TMEM232 PLD1 ILK SRRM3 MPP7 HUNK LARP7 LUC7L3 LZTFL1 ANKRD10 CEP120 FNDC3A EFCAB5 KIAA2012 PNLDC1 DNAJC10 MEF2A JPT1 ITGB1BP1 ADPRH ZNF19 FANCA CCDC138 FMNL3 KBTBD8 CTNNA3 POU2F1 FBXW11 DNALI1 CT47A10 SPRY3 ZNF667 TAFA2 APPBP2 GABRA3 CBLB RFX7 FAM124B ABI2 TGFA SART3 RELN NIPBL URI1 SMPDL3B MTMR4 CFAP53 GEMIN2 SLC8A1 NDUFAF2 ODF2L LRP5 COP1 DEPDC7 CYP2U1 MAP3K9 L2HGDH SF3B1 SARNP POLDIP3 EZH2 RDX OAS3 FGF10 FMN1 DOCK2 EDARADD LRRC9 TLL1 SLC7A1 PCM1 CHAF1A SHISA7 RGS6 KALRN IGFBP2 CD83 PAX7 PI4K2A PNN CCDC150 SLC16A6 FBXO40 PCED1A ARHGEF10 PHF20L1 RBAK TPO PKP2 AVL9 CBLN3 TBX3 PIN4 STXBP5L PSIP1 TG WNT2B ZNF705G APEX2 CNST MOBP RC3H2 KLF7 PYURF CWC15 LRRC66 PPFIA1 ZNF527 BZW1 ZNF618 FOXO1 ZNF511 KIAA1549 LPGAT1 KIAA1549L RFXAP UPF1 NFIB UTP23 USP31 PIEZO2 RHOXF2 CD47 RBM25 VSNL1 ZNF23 KLHL15 WSCD1 ZNF24 PLAGL2 PAPOLG HERC4 THOC1 HPCAL4 ENPP1 RAD51AP1 LRRC2 GTF3C3 CUL2 TRMT11 MEMO1 DYNLT5 TDRKH ICE1 TTC39B ETV3 TNFSF13B UBXN7 KDM7A SGMS1 BMS1 CDADC1 MBD1 GRTP1 TMED2 LSM1 CHRM2 DBF4 TBL1XR1 TMEM184C CEACAM16 TRA2B ADAT1 DNAJC13 MED1 RBMS1 RORA ADAR PDK1 SLC49A4 PAX8 ABCG5 LBHD1 SQSTM1 LMNA TOX3 RHOA CHCHD3 ERP29 KLHL25 ARRDC3 RYBP PYGO2 PAN3 SLC25A26 YTHDC2 CPEB1 MACO1 MAF RNF130 HLTF LHX5 MARF1 APEH WNT3 PSMD1 GALNT2 MAP1B NUP37 SMARCA4 ZNF554 IGFBP3 DPH6 MBOAT1 ARHGAP26 DMGDH ZGRF1 RNF111 NKD1 NAA15 ANK2 FZD4 CNTN5 MCIDAS IRS2 CMC2 SSBP2 RBM45 ACP6 C11orf16 METAP1 ENTPD1 VAMP7 ZFP90 PLA2G2D UCK2 HLA-DQA2 TEX30 CCDC91 PAPPA GPR173 GFPT2 SCAI PDHX TBR1 MCM10 SMCHD1 ATP6V1H ADAMDEC1 NEFH WDFY4 MIP TRIM36 LRP6 CEP89 LMO4 PLCG1 SOST PLPP6 CREG2 SLC4A1AP ZNF644 NRK CUX2 LCA5L RPL13A DMXL2 LDLR NOL8 CSTF3 CMSS1 NRG1 ADD3 BPY2 TDRD3 PTCHD1 EPHA7 DCAF5 NUP58 RNF138 VAT1L SEMA6D CNOT4 TBX5 IKZF5 MIER3 ZNF638 TRIOBP CT47A12 TRAF3 CPEB2 ELAC1 CATSPERB RAD23B GOLGA1 CD300E NCAM2 INO80 RAB11FIP5 TOX4 GOLGA8G PLRG1 DHFR2 VPS13A MYOM1 MYO9A CAVIN1 SLC38A9 SGCE ST7L CFAP91 MNMIP1 KMT2E MRGPRX2 ZNF292 ELAPOR2 PLCG2 ARHGAP15 NEUROD4 THAP1 ING3 NOMO3 BCLAF1 ZNF677 GLIS3 CKAP2 LRRC10B MECP2 SEMA4B KCNB1 F2RL3 SNX1 CAPN14 DDX39A TIMM29 FRA10AC1 ZNF148 NPIPB12 KPNA4 ZNF655 IPO7 EDRF1 NEK5 LRRC15 PATE4 FBXO11 FUT8 LRRC49 ZNF225 MAPRE2 TMPRSS11B ARFGEF2 SLC18A2 CHMP2B VGLL2 SPDYE2 CELF5 SACK1F ZNF280C MARCHF11 ADCY4 CA10 SYCP2L ENDOU UPF2 TLK1 ZNF570 CERS6 BNC2 MARK1 ACTR3 POTEG STAMBP SMIM12 ASB11 CSPP1 SYNE1 RTCA CAPS2 XPOT CEP350 TAB2 IKZF2 KIF2C SLC26A3 TAF3 SETD2 SLC25A30 ARNT HS3ST2 FN1 COL24A1 DHX36 PHLDA1 WASF3 TTC19 GSTM2 SYMPK DENND5B ALMS1 ANKUB1 AR TMEM126A SMAD2 SUMO3 TPM1 KCNH5 PHF6 DNAI3 DNMT1 OTOGL GPD2 PKHD1 TMEM255A NEDD1 FPR3 PKD2L1 KCNJ10 TUBA1C DUSP10 WDR35 HECTD2 TMEM200C CLEC6A MTMR10 IPMK NSD3 PI15 EMB RASA4 KDSR CAPRIN2 CHML TAF12 CLTB PLIN4 CALU CCDC71 BCAT1 VIRMA KIRREL1 MAPK8IP3 TSC22D3 MZB1 TGIF2LY USP14 ATRX THRB BIVM ADAM22 FSIP1 PIGK EIF4G3 NCOA7 AGO4 STS CAGE1 CCDC70 TOP3A SIX1 AGBL2 SMAD7 GCC1 ZNF281 EIF5 TMOD3 PROX2 DNAJC16 FANCF USP49 NEB SRSF7 MEX3A PRDM6 CRYM PSG5 NUDT21 DTNBP1 YPEL2 CEBPZOS TRIM38 ERC1 SLFN5 PGM2L1 KIF15 ARL10 MTURN SH2B1 SELENON TGS1 GART SLC30A1 EHD4 GCG TTLL7 POM121C TPX2 B3GALNT1 TARBP2 ZNF726 NTRK2 PTBP3 VEGFA USF3 CNGA1 EMSY TXK PPP1R12B SHROOM4 HACE1 HDAC9 FAM187A PLEKHA8 WDR87 PAX3 LRRK1 ASAH1 SLC4A10 PDGFA NKX6-1 DNAJC21 NRN1 CT47A6 SLC24A2 ITPRID2 TMEM132B WARS2 TRIM66 PDCD6IP GBP3 REXO2 HMGCR DEFB132 GINS2 MCFD2 FAM76B CLK3 SAE1 PAM GOT2 DUSP16 NECAB1 ERCC5 USP38 PTGR3 C1QTNF7 CYB5R4 IL33 CNTNAP3B SLC26A4 CEP162 HECW1 PVRIG ZNF652 RLIG1 LCOR GOLGA7B LRCH1 MYCBP ILDR2 SLC9C1 TRPC4 MYOZ2 KIF26B EP400 UBR5 MEF2C TRPC3 PHYHIPL IFT38 GUCA1C SMKR1 UBA6 EPN3 SH2D4B CCDC180 CLDN10 NSD2 TMEM43 DIAPH2 DDX6 SPTBN1 HOXC13 MIPOL1 BICC1 ZNF106 TSPAN3 A2ML1 CYFIP2 SPATA17 PUS7 SEC23A MTFR2 TENT4B GABRR1 SKIL SENP7 COA5 XPO4 PHC3 SNX11 SNX25 TAF4B KRT80 SLC26A7 RAP1B SSH2 ZMYM2 UTP14C SLTM SGMS2 DCBLD2 WASHC4 MORF4L1 LMO7 TBC1D24 APOL3 SAXO6 SPATA32 ARL5B CHEK1 YWHAG ABCC4 SSBP4 COL8A1 ZBTB5 ZMYM4 BRD9 ID4 ABLIM3 CNKSR3 RAD54B WDFY3 TOGARAM2 NAP1L5 UNC80 EVC2 CEP192 PKNOX1 HOXB4 ZDHHC2 ZNF462 CARS1 ACER2 PPP1R12C YWHAB ZNF678 DSCAM PLTP SH3YL1 PTN KLHDC10 C9orf85 PDIK1L TANGO6 GRAMD1A PGRMC1 MCTP2 DIS3 TBC1D31 CAMK2G MTCP1 FAM219B PTPRK TNIK STK32A COG2 SAGE1 ADAP2 IKZF3 COX11 ZCCHC4 CCDC27 OIT3 FBXL3 UNC5D RSPO3 TM2D1 CUL3 UNC13C KDM3B PIK3C3 PPARG TRIP12 QARS1 USP54 ZDHHC9 HHLA2 PCDH15 ZDHHC21 ZBTB1 INPP5F ZWINT EEA1 SMARCC2 SLC5A12 TMBIM6 MARS1 COPS2 YPEL5 CIP2A ALAD DHX57 PLS3 HNRNPU GABPB2 AAK1 TXNDC8 JADE3 ANGPT1 TMEM87A BRD10 SSMEM1 TRAF3IP2 MOSPD1 PLEKHG1 ZNF721 PREX2 ENAH DBT ZNF827 ALG11 LRRC19 POLR3E CEP57 POM121L2 NFAT5 MINDY2 CDH19 MTUS1 ZNF232 GFM1 TENT2 SPATA13 HMGXB3 HMBS SCAPER PPP1R12A COPS3 WWTR1 DLGAP1 TMEM212 DUSP3 MYH10 RYR1 XG TAOK1 ATP8A2 DNAH3 PATL2 EED TNFSF18 KIDINS220 VMA12 CORO2A DDR2 KBTBD7 SYNGR3 HHIP BRCA1 PGR VRK2 LARP1 NRXN1 ARPP19 CCKAR ZC3H7A DYNC1LI2 MAPK1IP1L PRR23D1 PSMC3 STON2 FAM161A PLA2G12B TNPO1 IL24 TRPM8 CDH6 SKIDA1 EPHA5 BID DCAF8L1 ATXN1L NFATC2IP FAM185A TAMM41 KPNA5 PTCD2 GPT2 BTBD10 HSPA12A NABP1 SNX10 LONRF1 EFNA5 MARCHF9 RND3 HIP1 PAPPA2 ZBTB10 GINS4 POU3F3 DIS3L2 ASXL2 IMPG2 SMYD4 GPR75 IPO11 RAD1 KCNK6 BRD8 MPPED2 CHIT1 RPP14 IGFL3 EPRS1 ZNF557 HERC2 ANKRD6 EXOSC10 COL12A1 EMX2 INKA2 DCT PHACTR2 KLF12 BTG1 SRRM1 TEAD1 FAU WBP1L MKRN3 PHF20 KCNMA1 NDST3 NCAPD2 TOP1 ERI2 ELK4 PHF3 TCF7L2 CCDC18 NOTCH2 CLCN3 RABEP1 PDYN STON1 CENPE TRIM55 MCUB GCSAM GCC2 PSMD7 SH3BGRL2 SECISBP2L HMGXB4 HIVEP2 KCNH8 CD1E SYT2 ST8SIA1 NUP155 DNAI7 FAM110C NAB1 FOXE1 LPIN2 RSBN1L TIMP3 TMEM147 TACR2 DCDC1 SNRK PHLDB1 PSME3 ZNF75D MOB4 ILDR1 SKAP1 SLIT3 PHIP KHDC3L ITGA7 SLC38A10 MAT2A RUFY1 DYNC1H1 ZMYND8 ZEB1 RIOK3 SLC39A6 ZFP28 MAP7D2 RAP1A STRAP RBMX SEL1L INPP4A DRC3 TCF12 KAT6B EREG PRDX3 PRKAB2 HAL SAMD12 GKN2 CDCA7L NHSL3 RABL3 ATP10D PIK3R3 TMCO1 BEST4 NRAS CT47A8 RBM41 PARP3 SLC44A1 ABCC5 FAM9C UBN2 ZNF608 ZFC3H1 GRAMD1B STT3B DACT2 CNNM3 MAGEL2 ANK1 SOX15 AK2 HIF1AN CEP41 PRLR MLXIP BUB1B TMEM184B CSNK1G2 GALNT13 PLP1 ZSCAN31 DDX11 PPFIBP2 GATA6 FAT2 IL6ST NDC1 PCDH17 TRIML2 UBIAD1 CTDSPL2 HMBOX1 PTPRT SRP72 MSL1 PELP1 DPF3 SHPRH FAM131B POLR1D BASP1 FGFBP2 CDKL3 ZNF134 COLQ SUN3 PAH ITPR1 C22orf39 PIWIL2 KANK4 AMOTL1 SLC13A1 EPC1 HOXC12 SMARCA5 DEK RRBP1 ETNPPL ARHGAP21 LIN28B WDR19 COL4A5 CFAP52 C8orf33 ATXN3 PPP1R3D HBEGF PIK3IP1 C10orf62 RHOBTB3 AIF1L CCDC191 FKBP15 E2F7 GPSM2 ZNF627 TMEM86A CREBRF TMOD4 TRPS1 SKA3 OPCML KCNJ6 REV1 RP1L1 SPAST PALS2 TTLL5 HAPLN1 ARK2C VPS50 NARF SDAD1 EIF4ENIF1 CHD3 CHRDL1 DCP2 RAD54L2 CERS3 MIDEAS U2SURP IPCEF1 WWP2 RPGR MTHFD1L SMARCA1 ZC3H12B ZNF839 ACSM2A ROCK2 IKBKB RARS1 ZRANB1 GALNT15 CCR7 WDR11 HNRNPLL NEXMIF XKRX RPS6KA3 CASD1 CWH43 PAK3 TTC8 SMC1A WNK3 PPM1B PKN2 TNS1 PHACTR3 QRFPR MRTFB SNAI2 EPB41L5 SLC5A10 PTPN2 POLQ MANF PPIL3 CBLN1 MIER1 PPM1F CNTNAP3 THAP9 MTMR6 INTU CBX1 ACTR3B SP3 ELP3 ENC1 YTHDC1 APBA1 DAAM1 TFCP2L1 PLAG1 SKP2 NEK4 HDIP1 TNFSF15 DNAAF19 UBR1 SLC4A8 WDFY1 FLII CPD ANGPT2 DRC4 UBE2D4 TMEM106A NMNAT2 TOP2B QRICH1 TMED7-TICAM2 SFSWAP MED23 GTF2E1 ARID5B JAKMIP2 CHUK ANKRD52 YAF2 OTUD4 OPHN1 TMEM231 MAP3K2 TMED8 RIC8B RPRD2 CCDC102B RORB CHD7 PIGS NUP107 PRRG4 POLE RETREG1 SAR1B SFMBT1 RFWD3 PAX6 TRIM52 CDC37 LRRC36 TLCD4-RWDD3 CDC42BPA CETN3 ETF1 PHF14 AFF2 KITLG GPR153 GFRA1 PEF1 ZNF20 SLC2A1 ESYT3 KRR1 WSB2 NRDE2 SRF RBFOX2 MAPRE1 RPAP2 PTGER3 ANKRD34B STAM2 MYBL1 STAG1 FLI1 ROBO2 PARP16 DMTF1 LAMC1 NT5DC4 WNT9B TCAF1 SERGEF CELF2 GPATCH2L ADPRS SMAD5 BRWD1 CCND2 MPST WDR3 INO80D MARVELD1 ZNF653 LNPK TSPYL5 GAP43 HOXA3 SPDYE1 NUFIP1 LONP1 UIMC1 TADA1 CYP17A1 SRGAP1 LCMT2 SREK1 FOXP1 ICE2 VPS37A NEGR1 ATIC GLI3 RPA1 EML5 TMEM63C E2F6 NT5E ZNF124 GPR85 FLT3 RALBP1 BACH1 RIDA SATB2 S100PBP CREG1 ZBTB39 PDLIM7 REXO5 CDCA3 TMCO5A ATP13A4 ZNF621 LIN7B STOML1 CACNB3 INTS9 CPEB4 PTK2 NFX1 BIN2 HAT1 KMT2C MIS12 HSP90B1 ZNF780B HLA-DRA FAM8A1 ST18 RNF217 WDR44 DCAF11 NCR3LG1 SAMHD1 GNAI3 SLC35G3 METAP2 TPBG ANKRD11 GRIN2B SERTAD2 SEPSECS TPST2 CIMIP6 RAN ARL17B SLC6A19 PARP8 AGAP1 NLGN4X RRP1B NDUFAF4 USP6 SLC1A1 KCTD4 GAB3 NAPG TTC14 AGO1 RTTN FOXP2 DDX21 ABRAXAS1 POU2F2 SLC11A1 PDZD7 CFAP107 AMER1 PLCZ1 RAF1 HPRT1 SIM1 CYP2R1 ATXN7 ATG4C CCNC RBM28 TAF6 PASK SNX18 WDR7 SURF4 PHLDB2 CALB1 TSC22D1 PEDS1 CYP51A1 SLC7A2 USP47 TNRC6B USP37 PTPRD RAB31 PER3 MED13 ZKSCAN1 DNAJC27 DDX49 UBE2D2 GRIK2 ST3GAL3 HNRNPA0 GPATCH8 RBM27 ARMCX4 ZNF37A CT47A4 ADCY7 FAM169A TRIB1 ZC3H6 PTPN11 CREBBP ACVR1C HP1BP3 RANBP17 EPS15L1 CFAP96 LIN7A C6orf62 FRG1 ETV1 LSAMP ACOXL FAM227A ACVR2B ZBTB34 PIK3CB MTMR3 GOLPH3L HECW2 TUBA1B IBTK SANBR NEUROD1 CDC27 CLYBL DNAH5 TNRC6A NBPF3 BACE1 FHOD1 PRR15 ATXN7L2 ATP8B4 ZNF776 DGKI EEF1B2 TRIAP1 USP6NL CCDC14 WDR75 ZNF322 BPY2B SLC39A14 NOLC1 GPR158 ALKBH8 PPARGC1B TAF9B VEZF1 NASP ORMDL2 ASXL1 ATF7IP2 BSND FBXL5 H2BW2 CCNL1 KATNAL1 USP1 FBXO33 BCL2L13 PURA CTSC CNTROB SPRY2 DZIP3 KDM2B IQCB1 NKTR OVOL2 RASAL2 BMP2 RAPGEF4 ITPRID1 ATP6V1C2 SKA2 MTARC1 STIM2 SSR1 EHMT1 ANGPTL4 GSDME ANKRD17 HNRNPA1 BOLA1 SIK2 SLC2A4 TFAP2A TARS1 DRC2 LRRC27 GOLGA4 CT47A3 CCDC57 PFKFB2 IGF1 ASH1L CD28 RYK RAET1E TENT5A SMARCA2 CALML4 KRABD5 KAT6A ZNF142 GUCY1A1 ADPRM PLXNA4 ALG9 FXR1 FCRL4 SPTY2D1 PRMT3 CELSR3 HSBP1 ZBTB25 CPSF6 LRRK2 CARM1 TRPM1 NCAM1 PLEKHB2 TES ZYG11B NAE1 PICALM BRAF LMOD1 SEL1L2 CIPC CENPP MUCL3 MRPL35 ACE2 DSTN MSRB3 CAPZB CNPPD1 UFL1 TRIM39 PRR20B BRINP3 MUC19 PPP4R3A SYT14 ELAVL1 RWDD4 TMF1 BNIP5 CSMD2 PAX4 BTRC RRP15 CDH8 PTGS2 CDK5RAP2 COL11A2 RNF213 VNN2 ERC2 CEP126 PPCS GRM3 SERPINE1 FOXN3 MGAT3 EIF4E TRPM7 ZNF326 NUMA1 EPS8 ZKSCAN5 OSBPL5 NKIRAS1 PMFBP1 IREB2 ARL13B STXBP1 AMMECR1L ZNF773 MAGI1 REG4 SERPINB13 ZNF620 CAP2 EIF2AK4 SKAP2 KPNA6 PRPSAP2 EXOG FBXO15 RPL3L SIX4 LYSMD4 CHD9 SEC24D EGFR RRM1 PCYOX1L KANSL1 CNTD1 ZNF536 DGKG FOXR2 PROSER1 GAS7 C1orf21 GPR82 NEXN IL7R TCERG1 MSH6 NFIX RBX1 PIGF CLIP4 MKLN1 PAG1 NUDT9 AGFG1 ATP6V0D1 TOB2 PRKG1 ZNF532 MTMR1 ZNF710 SMIM5 PPP1R10 NAA16 ZFHX4 PCSK6 RABL2B TET2 ZNRF1 DCAF1 TSLP SMU1 GNA13 PRR20C ELAVL4 NKX3-1 ABHD13 SUPT6H RASGRP1 SPATA20 ATAD2 PPP2R2C ABCD2 GPX8 GCDH GDF11 NSRP1 WWP1 MDGA2 OTUB2 CACNA2D1 INHBA ACTR10 PLA2G12A NCBP2 SRSF12 FAABTP ZFYVE16 CCDC148 PLCL1 ZNF471 FILIP1 COBL PSME2 PCDH9 ADGRL4 NAA30 RPN2 POTEE PURB CORO7-PAM16 FRMD4B NCOA2 GMEB2 DNAI2 AGBL4 GNPDA2 GPR26 TNFRSF8 GABPA HIPK2 SYAP1 UTRN CALHM1 CNTN6 QTMAN PHF21A IL18BP CRNKL1 FBXO30 HECTD1 RASSF6 LEMD3 TMEM168 CCDC62 PCSK5 TMPPE CNGB1 EML6 ZBED8 CCER1 CTNNA1 IDE ARID1B CCDC183 CSNK1G1 FCGR2B ATL2 VBP1 GOLGA6L2 PGRMC2 SPTLC2 INO80C IFI44L CCT3 CD96 CDH12 DACT1 FRG2B SPDYA GLI2 CXXC4 PRR23D2 MEIOB THRA CCN6 FAN1 NRIP2 LYZ LHX4 TBC1D32 TENM1 EIF5A RBM6 PPM1K TSNAXIP1 ZNF501 TRIT1 LRIG1 RGMA MDM4 ARSK LHX6 ARMH1 KDM3A N4BP2 POTEM EIF2B4 CHMP7 COL25A1 MTPN ZNF460 REPS1 DLGAP2 STARD4 FAM168A GPR156 RAB11FIP2 NSMCE2 DCHS2 YWHAE TCN2 GXYLT1 VEZT PPP6R1 CALCOCO1 IRAK3 THEM4 TRIM24 RAB18 ENTPD4 RINT1 GPRIN3 RPA2 SKP1 FAM107B RTL3 RPGRIP1 TAFA5 MOK DCUN1D1 RYR3 TWIST1 FABP7 COL6A6 EPHA4 DAG1 XYLB DCTD ITPRIPL2 SOX7 E2F3 TTC7B CCL25 LIFR SSPN KCTD19 AKAP19 GNAL BPY2C IGF1R ANKS1B SNX27 ZFR FAM78B CCDC117 TBCK ZNF395 POLD3 NFIA HOXC9 CEP152 PDE1C DENR TMEM68 ZNHIT6 SEC61A1 ATP5PD SERBP1 RBM20 H3-3B KIF3C CCDC30 TMTC3 ZNF713 SLC7A11 USH2A TMEM237 LIN52 MYLK PDE7B NOTO BBIP1 DOP1A PLA2G4F NME9 HTR4 CDKN2AIP PMPCB RREB1 TMX3 LUC7L2 C8A PDZD8 PIM2 SRSF3 CUL9 GPN1 GLYR1 TMEM154 ANK3 ZNF728 RICTOR PSMA8 REV3L DGKB ASH2L ZNF605 TBC1D8B VPS35 FLRT2 XPC KIF5B TAF4 COPS8 PCMTD2 CSRNP3 ABCC9 FOXG1 MT1M RAB6A TBCCD1 KIF23 CSNK2A2 SYT10 ST6GALNAC3 KCNN3 UPF3B RNF169 SOX5 ATP6AP2 PLCXD2 PBX1 UBE4B MBOAT2 RAB14 GAD1 TMEM182 CASK RUNX1 CLDN12 ASCC3 TAF8 CASP7 FNTA THOC2 CACNG8 KAZN INTS4 DR1 DMAC1 WDR64 CNKSR2 PLCE1 AMOT BICD1 LAYN MPHOSPH8 OSGIN2 PIGP BMPR2 ZBTB43 ASPH ERCC6L2 RIPK2 CCDC66 GUCY1A2 SPATA31H1 UBC USP13 STC1 TEKT3 TOGARAM1 CDC37L1 VGLL3 PLOD2 EIF4E3 ZFAT NDUFAF6 A1CF TSN DIO2 ERCC2 RNPC3 RBFOX1 GOLGB1 NCKAP1L EXOSC9 ZXDB BAMBI XCR1 EMP2 WAPL MGA ZFP37 OSBPL8 IL36RN ITGA6 ZBTB18 BCLAF3 ARID4A TRIQK ARHGAP28 HELB YAE1 PRP4K MYO5A RGPD1 ZBTB8B NUDT16 YY1AP1 RBM33 LDLRAD3 HSPD1 CDK13 SLCO1A2 CCNT2 ANKRD39 MSI2 CRH MS4A6A TEX13B ZFPM2 PPP1R1C ACYP2 DUS2 NEK3 KPNA1 PRR29 CLEC2D MYRIP ZNF276 ZNF84 NR3C2 NCKAP1 ATXN7L3B OR7D2 CNOT6L PSD3 RELL1 CCAR1 PIK3C2G PRELID2 PLCB1 EIF2B5 HOMER2 ATRIP POU4F1 LGSN ZFAND1 ZNF704 DCTN1 ARID2 MED19 SYNPO2L PTAR1 MACROH2A1 INTS8 CADM1 AGO3 WDR33 CARF NIN PCDH7 PDE10A RSBN1 RNF139 ONECUT2 C3orf52 SESTD1 SPDYE3 MFHAS1 PACSIN2 DTL FGD4 ATR RPP25 BHLHE40 SRL SNW1 LPP CCDC15 CILK1 APLP2 ZC3H13 CAND1 EXOC4 CCBE1 IL1RAPL1 CDH17 SLFN13 FTO CDC25A SAMD4A USP7 GPR108 SMO LMAN2L CUL4B FES PPP1R21 COMMD7 ATE1 ZNF207 KCTD18 IGFBP5 C14orf132 SETD5 TTL RBSN PFKM AFG1L OSBPL6 CLVS2 STAG3 RIMKLA ZZZ3

Column: 13577_2022_672_MOESM4_ESM.xlsx-PREDICTED_TARGETS_BY_MIRNA-ARTICLE_TITLE
Caption: Supplementary file4 (XLSX 143 KB)
Genes (222): KIF26B ANKRD52 FOXN3 AGO1 SHPRH BPY2B DCBLD2 RAB6A AMMECR1L PAPOLG AKAP19 TRIAP1 ZDHHC2 GPT2 LRRCC1 DACT2 RLIG1 KDSR NCBP2 GPN1 TMCO1 CFAP52 SPEM2 ITPRIPL2 UCK2 PHC3 SNX25 ZFP28 ATG12 ZNF776 TMEM106A ICE2 PRR20B STAM2 FOXG1 FBXO40 GLIS3 CERS3 PRR20D SETD5 CSNK1G2 TOB2 KBTBD7 CCR7 NKX3-1 DYNC1LI2 CFAP107 SLC4A5 KIAA1958 OSBPL5 NRG4 RYBP OR7D2 GAB3 EIF2B5 E2F2 SSPN SRSF3 ZNF511 KHDC3L KIF3C SLC2A1 WDR31 PLAGL2 SRSF7 PI4K2A WDR75 SLC25A26 PAH SEPSECS PRR29 LENG9 SFSWAP PTK2 PAX8 WSB2 DBF4 FAM219B PLCXD2 RRP1B MSI2 VANGL1 HMBOX1 C14orf132 ATF7IP2 MSH3 FMNL3 RAN ACOXL EMB PTPN11 CAVIN1 PRPSAP2 ELK4 TLK1 PRR23D2 CNTN5 TOGARAM1 GABRA3 JADE3 LY6K HSPA12A NAPG ALMS1 WDFY3 LCA5L PIN4 DSCAM DMXL2 IL6ST CCDC117 RP1L1 ADAR ADPRM KPNA6 SLC5A10 COL24A1 PPP1R12B JPT1 IGF1R PDIA4 NDST4 PSMA5 INTS4 NEUROD4 TRAF3 CHD7 ESYT3 PIM2 NAE1 RBM14-RBM4 FNTA EML6 MUCL3 INPP5F GPR156 GFPT2 TBX3 SMIM5 MYO18B C1orf21 RBMS1 HLTF BPY2 BMP2 PIGS ZFPM2 NUDT9 BNIP5 FANCA USP6NL NHSL3 PLA2G12A PEF1 FAM8A1 RPN2 WDR19 ZNF182 VIRMA PRR23D1 SKP2 BPY2C CCDC70 RAB10 EFCAB5 HNRNPLL BNC2 GOLPH3L MRTFB ZFAT KCNJ10 OTUB2 GNA13 TRPC3 PRR20E HNRNPA1 VPS35 LYSMD4 VAT1L ACTR3 NT5E PRR20C PRR23C CARM1 RFXAP ELAC1 USP47 NUP58 MNAT1 PRELID2 CARF ARL10 TMED7-TICAM2 NEK4 SKP1 FLNA EFNA5 HERC2 TBC1D24 CCT3 DDX49 MAGI1 GOLT1A FSIP1 NCR3LG1 RBX1 INO80C IRAK3 ZNF124 HOOK3 ZNF507 HLA-DQA2 NEUROD1 PITPNA NMNAT2 TRPM1 DHX36 ZNF134 TMEM86A SSH2 CELF5 MTFR2

Column: 13577_2022_672_MOESM4_ESM.xlsx-PREDICTED_TARGETS_BY_MIRNA-Differential_microRNAs_expression_profile_in_blood_of_children_with_Down_syndrome_suggests_a_role_in_immunological_dysfunction
Caption: Supplementary file4 (XLSX 143 KB)
Genes (222): VANGL1 VIRMA RAB10 JPT1 ZDHHC2 TMEM106A SKP2 WDR19 INO80C MAGI1 AGO1 USP6NL PTPN11 NAE1 BPY2 BNC2 TMED7-TICAM2 RLIG1 SLC25A26 PRR20B VPS35 BPY2C SFSWAP DSCAM DBF4 DHX36 PIGS ZNF776 NUP58 AMMECR1L NCR3LG1 WSB2 RPN2 PAH EMB TRAF3 COL24A1 NRG4 PRR29 FLNA FSIP1 NMNAT2 GAB3 KBTBD7 NEUROD4 PIM2 PRR23D2 HLA-DQA2 C1orf21 IGF1R KDSR SMIM5 GABRA3 RAB6A WDR75 NUDT9 PDIA4 NHSL3 ALMS1 MRTFB BPY2B SLC4A5 EIF2B5 FANCA PRR20D NCBP2 KIF26B VAT1L ADAR FMNL3 ZNF182 RAN NT5E PALS2 MSH3 ZNF124 OTUB2 PI4K2A BNIP5 RBX1 SLC5A10 FAM219B CCDC117 PRR23D1 TRPC3 CARF GOLT1A PRR20C CFAP52 NDST4 TRPM1 CCT3 NEK4 RBMS1 GFPT2 KIAA1958 MYO18B OR7D2 ATG12 PLAGL2 PRR23C RFXAP ZNF507 TOB2 WDR31 LY6K ACOXL ITPRIPL2 OSBPL5 PHC3 DCBLD2 CCDC70 SHPRH DYNC1LI2 E2F2 EFNA5 IRAK3 IL6ST ZNF511 TBC1D24 ACTR3 RRP1B DACT2 PIN4 GLIS3 ATF7IP2 INTS4 AKAP19 CSNK1G2 SRSF3 SNX25 ZNF134 KPNA6 GPR156 SSH2 PITPNA BMP2 CAVIN1 UCK2 NEUROD1 MNAT1 RYBP PTK2 C14orf132 HNRNPLL PAX8 PRPSAP2 KCNJ10 MTFR2 ELAC1 SETD5 SEPSECS TOGARAM1 LYSMD4 SPEM2 FBXO40 RBM14-RBM4 CFAP107 JADE3 TMEM86A RP1L1 TLK1 STAM2 ELK4 PRR20E GPT2 CERS3 TMCO1 EML6 KHDC3L MUCL3 WDFY3 FOXG1 PAPOLG PLA2G12A CCR7 ESYT3 HLTF LCA5L HNRNPA1 LRRCC1 NKX3-1 CNTN5 PLCXD2 FNTA DMXL2 DDX49 CELF5 ZFP28 MSI2 TBX3 PEF1 SSPN NAPG GPN1 SKP1 PSMA5 CHD7 INPP5F PRELID2 FOXN3 ANKRD52 FAM8A1 CARM1 USP47 SRSF7 ZFAT ICE2 GOLPH3L GNA13 ARL10 EFCAB5 SLC2A1 HSPA12A ZFPM2 HOOK3 HERC2 ADPRM KIF3C HMBOX1 TRIAP1 PPP1R12B

Column: 13577_2022_672_MOESM4_ESM.xlsx-PREDICTED_TARGETS_BY_MIRNA-Unnamed_4
Caption: Supplementary file4 (XLSX 143 KB)
Genes (457): NOMO3 ST3GAL3 SRRM3 SOST RSPO3 RNF14 CDKL3 PLCL1 SNX1 FAM161A HAPLN1 SLC26A4 SLC25A30 KCNJ6 MYH9 GPC6 CIP2A PLPP3 BCAT1 PDGFA RAP1A CEP350 SYAP1 TDRD3 OSBPL8 LIN7A IL18BP DYNLT5 ZBTB32 ZNF225 PDE1C KAT6A SMOC1 MTFR1L RARS1 ZKSCAN5 DIO2 DNMT1 DAAM1 SSBP2 ARK2C GPX8 LRRC2 ERCC6L2 KIF5B CYB5R4 CDK5RAP2 YPEL2 MEIOB MYCBP KDM7A ZNF395 UACA DUSP3 USP13 TRPM8 ALMS1 RIDA IPO8 BRAF TNRC6B MOBP PLIN4 ALKBH8 KCNB1 DDX6 RHOA CWH43 ARID2 SIX1 ARID5B PDYN IPCEF1 LMO4 KCNK6 DZIP3 HPCAL4 TBX5 ANKRD10 HIVEP2 PIK3CB FOXP2 CNKSR3 LONRF1 TRIM66 FGF10 PRR14L BRWD1 INHBA ZWILCH MYLK AGO1 ARFGEF3 TRMT1L CD48 RBFOX2 RAB11FIP2 PPWD1 PDHX FAM78B SMCHD1 SAXO6 RTTN SLC1A1 ZNF773 KIAA1549L NDUFAF6 CERS6 TAFA2 SREK1 SH2B1 DCLRE1B PRKG1 ALG9 CCDC18 CEP57 RGS17 AXDND1 SGCE BRCA1 PLP1 FAABTP TMCO5A CHD2 WDR26 IL33 GOLGA1 GART KDM3A SART3 RNF213 FOXP1 FBXL5 DBF4 STX7 SLC7A11 FAM185A CDK12 SYT10 PHACTR2 SLC35G3 RGS6 GOLGA6L6 SEMA6D CSPP1 PRKCB COL8A1 MBD1 ABHD13 PDCD6IP LRRK2 KIAA1958 PCSK6 ZFHX4 CWC15 SMARCA1 TAFA5 PBX1 VSNL1 ATXN1L GOLGB1 ARHGAP26 TMX3 RBM28 CDC37L1 RORA PURA HOXC9 SGMS2 RBM20 EEF1B2 STAMBP PSMD7 CUL4B DENND5B KMT2C ITGB3 FHL2 RCC2 ATP8A2 GALNT13 PIGK CDH19 MGA CCDC14 ADPRH PTGER3 LPP MORC3 SAMHD1 CNTNAP3B ZBTB37 SLC18A2 CCDC66 CASK ASCC3 PHLDB2 KIDINS220 NIPBL CEP152 KRABD5 TRABD2B ANKRD11 VAMP7 SLC7A2 STOX2 SAMD4A AP1G1 TSNAXIP1 PPP4R3A CBLN1 NRXN3 ZC3H6 WDR7 RPRD2 ADAT1 EIF4G3 ACSM2B CCDC150 RAB31 TTC19 COLQ SSMEM1 PIEZO2 SLTM C8orf33 TAF6 KCNN3 MEMO1 SH3BGRL2 PLD1 GUCY1A2 CTDSPL2 MTURN REV3L IFI44L PPFIA1 SYCP2L STXBP5L BICD1 THOC2 IGF1 TLK1 GPD2 SLC5A12 GKN2 ENDOU RELL1 PAX7 MARF1 SYT14 FTO PHLDB1 ZWINT CIMIP6 PGR LZTFL1 GEMIN2 MEF2A KLHDC10 RBM41 GCSAM SNW1 DNAI7 CNKSR2 TAB3 TTL SIX4 UIMC1 U2SURP MDGA2 PCDH20 NUP155 HOXA13 UBC LRRC66 RC3H2 ATL2 ZKSCAN1 THAP1 TRPM1 CCDC148 ELAVL1 ZNF704 MCCC1 UBE2D2 MEF2C RIC8B SAMD12 COL25A1 POU3F2 FOXE1 PCDH7 GATA6 SLC8A1 ZBTB1 MSI2 SELENOI TBCCD1 NTM CDH6 RNF138 NEGR1 SFMBT1 TXNDC8 KIF15 NDUFAF4 PLXNA4 IBTK SORCS1 ZNF605 RBM25 ANKUB1 TLCD4-RWDD3 PAK3 RFWD3 SETD2 CADM1 GOLGA8G JADE1 ZNF827 PPP1R10 ONECUT2 TARS1 APOL3 GAS7 XRN1 LRIG1 PRKAR1A DNAJC21 TMEM200C RPAP2 NSRP1 EZH2 PPM1K ABCC5 RABL2B XKR4 BNC2 ATP6V1H EHD4 DTL BUB1B GRIN2B ZEB1 ACSM2A IKZF3 SF3B2 TRPM3 TSPAN2 NKTR BIVM TNPO1 TCAF1 DNAI3 STAM2 APPBP2 CSRNP3 AR INTS8 EMX2 AMER2 PRDM6 KRR1 CRNKL1 IL36RN OPHN1 VPS50 TAF4B CENPE CDH12 MIP DST CHRDL1 HERC4 LPIN2 CEP89 WDR11 NIPAL2 ZNF710 RSBN1 SPTY2D1 ASPH IGFBP2 KLHL9 MMP16 HAND1 STIMATE DHFR2 ILDR2 IQGAP1 RIOK3 RPL3L GOT2 CPEB4 IL7R ATXN3 CCAR1 C11orf58 SNX11 UNC5D TRPS1 SPAG16 GCG CCDC138 NLGN4X NOMO2 LARP7 SKP2 TNFSF18 FBXO11 SLFN13 ASH2L ZNHIT3 GOLGA4 SIK2 GCC2 STK32A UTRN COPS3 SLC13A1 OVOL2 CNTROB CDC25A KCTD19 DIS3L2 ENTPD1 SLC26A7 UBN2 CD300E LHX5 MON2 ZC3H13 KIAA0513 MTMR10 COL12A1 NCAM2 MDM4 EPHA7 ZNF655 ASH1L RBM39 KCTD18 SPATA32 PAPPA2 SLC9C1 PNISR ZNF608 GFM1 DRC2 ZNF24 DDR2 ST18 YTHDC2 CCDC102B STT3B ZBTB8B

Column: 13577_2022_672_MOESM4_ESM.xlsx-PREDICTED_TARGETS_BY_MIRNA-Unnamed_5
Caption: Supplementary file4 (XLSX 143 KB)
Genes (455): DBF4 LONRF1 RAP1A PHACTR2 CIP2A SELENOI COL12A1 FAM185A TAB3 FOXE1 DNAJC21 SYCP2L SLC7A11 IL18BP ZFHX4 ARFGEF3 MORC3 SSMEM1 SLC25A30 ANKUB1 CBLN1 MYCBP CDH12 NSRP1 TRIM66 PTGER3 DNMT1 TRABD2B CWH43 THOC2 TARS1 LZTFL1 STOX2 FAABTP BIVM GOLGB1 CTDSPL2 ATL2 CASK SNX1 MDGA2 AR RABL2B TNRC6B ACSM2B PIEZO2 GPX8 KCNB1 SMOC1 LRRK2 GPD2 GOLGA1 TNFSF18 CDH19 LMO4 ST18 ARID2 HPCAL4 RAB31 LRRC2 MIP KLHL9 ARID5B YPEL2 EMX2 UIMC1 TAF6 DCLRE1B FHL2 ZNF773 PRR14L DST DENND5B IGFBP2 INHBA IBTK DUSP3 PRKG1 KDM3A OPHN1 MYH9 MTMR10 PAX7 UACA TMCO5A ST3GAL3 SLC26A7 RELL1 BRCA1 DDR2 CDKL3 CNTNAP3B KCNK6 YTHDC2 RBM20 MYLK C11orf58 COL25A1 MGA NCAM2 TNPO1 PRDM6 SYAP1 POU3F2 KIAA0513 KCNN3 ATP6V1H SLC26A4 RBM41 MSI2 SAMHD1 CCDC18 DZIP3 MMP16 EEF1B2 GOLGA8G RPRD2 ELAVL1 UBE2D2 SLC18A2 RNF138 GATA6 SGMS2 TAFA2 ADAT1 AGO1 DIS3L2 KCNJ6 CENPE SFMBT1 NDUFAF4 PPP4R3A CPEB4 BRAF DYNLT5 CADM1 PLXNA4 RIDA CDK5RAP2 TLK1 DNAI3 SORCS1 SLC9C1 SIX4 SNX11 CDK12 SSBP2 MDM4 CSRNP3 WDR7 CSPP1 TDRD3 TTC19 ILDR2 AXDND1 PLP1 MEF2A TRPM8 GKN2 RNF213 SF3B2 GCG THAP1 LPIN2 CRNKL1 HAND1 VPS50 DNAI7 LPP RNF14 CCDC148 UTRN RCC2 UNC5D CCAR1 IGF1 CCDC150 PIK3CB PLD1 CEP57 PDCD6IP ZWILCH MOBP ZNF827 VSNL1 RBM28 TBCCD1 KCTD18 PBX1 TBX5 TMX3 KIF15 PHLDB1 INTS8 ZNF608 CUL4B MEMO1 ALG9 CCDC66 NIPAL2 C8orf33 ASH2L GPC6 MBD1 KIDINS220 RSBN1 HIVEP2 ZNF24 HAPLN1 RIOK3 SAMD12 ENDOU GCSAM ALMS1 KMT2C BUB1B TSNAXIP1 FAM78B CIMIP6 RGS17 NPIPB12 CDC25A KDM7A FAM161A CNTROB PAK3 U2SURP LHX5 SLC1A1 SLC13A1 PPFIA1 CCDC102B GART NKTR ZWINT CEP350 BRWD1 MTURN SLC7A2 ZNF704 VAMP7 SLFN13 SKP2 PIGK TAFA5 ZBTB8B STIMATE TAF4B RBM39 ARHGAP26 ABHD13 GEMIN2 IKZF3 RBM25 ATP8A2 AP1G1 SH2B1 DHFR2 MARF1 GFM1 RGS6 XKR4 KIAA1958 CERS6 SLC8A1 CYB5R4 TCAF1 MEIOB PCDH7 EHD4 CCDC14 PURA NTM PDYN WDR26 APPBP2 REV3L EZH2 BICD1 ACSM2A SNW1 CD48 WDR11 GALNT13 SIK2 ATXN1L CEP152 ALKBH8 STXBP5L ZBTB32 STAM2 LRIG1 RTTN CHRDL1 OVOL2 PPWD1 COPS3 EIF4G3 CD300E KIAA2012 PRKCB KRR1 ATXN3 RAB11FIP2 ASCC3 SAXO6 XRN1 SYT10 SYT14 SLC35G3 BNC2 LARP7 RPAP2 HOXA13 SRRM3 MCCC1 TSPAN2 LIN7A COL8A1 ASH1L IL36RN USP13 STAMBP MTFR1L KIF5B CEP89 CCDC138 ASPH CDH6 SLTM UBC SAMD4A ANKRD10 MON2 OSBPL8 ZNF225 RBFOX2 IL7R REXO5 PPM1K NDUFAF6 TRMT1L KLHDC10 ZEB1 NRXN3 PLPP3 ZBTB37 KIAA1549L PSMD7 SEMA6D PAPPA2 CNKSR3 FGF10 NOMO3 ENTPD1 NLGN4X SIX1 EPHA7 SLC5A12 RIC8B CWC15 RARS1 ADPRH DTL PHLDB2 ONECUT2 IL33 SETD2 IPCEF1 SREK1 PDE1C AMER2 ZBTB1 GCC2 SART3 JADE1 STT3B GOT2 SPAG16 BCAT1 DDX6 IQGAP1 ABCC5 ZNF395 APOL3 PCSK6 HERC4 ERCC6L2 FBXL5 FOXP1 RPL3L PDHX CNKSR2 TXNDC8 IFI44L GUCY1A2 FBXO11 TRPM1 TMEM200C LRRC66 ZNF710 COLQ UBN2 ZKSCAN1 PLCL1 CDC37L1 ANKRD11 RFWD3 GAS7 SOST RC3H2 STX7 DRC2 FOXP2 DIO2 ARK2C SPATA32 SH3BGRL2 PPP1R10 KAT6A NIPBL NEGR1 KCTD19 SGCE PRKAR1A RSPO3 GOLGA4 SMCHD1 GRIN2B SMARCA1 MEF2C PLIN4 PDGFA TRPM3 ZNF655 ZNF605 NUP155 ZC3H13 TTL IPO8 ZC3H6 PNISR ZKSCAN5 SPTY2D1 PGR STK32A RHOA FTO RORA TRPS1 HOXC9 KRABD5 CHD2 TLCD4-RWDD3 DAAM1
